Paper: PMC4786553
Source: Rummagene, which extracts columns of genes from supplementary tables. Genes are given as human symbols even where the study used another organism, and not in the table's order.

Column: DataSheet6.XLS-molecules-2000-2015_QIAGEN_All_rights_reserved
Caption: the three treatment groups (CPu: E vs. C = 5085; W vs. E = 508**6**)  Click here for additional data file
Genes (275): BID, HRAS, CPE, RPL7A, CDK5R1, LMNB1, HK1, ADCY3, RPL21, RPL27, IL1B, GPX3, CRYAB, CHAT, RPLP0, SNAP25, NAP1L5, MYO5A, GRIA3, CREB3L1, CLOCK, PTHLH, PDE2A, PAIP2, NDUFB9, LAMP5, STX1B, MAP3K7, PDE4DIP, LMNA, NDUFS7, FMR1, HDHD5, SPTBN2, ATM, PLPPR3, RPL27A, SRC, GIT1, NDUFA13, GRM3, MAPT, SLC2A13, PSEN1, STXBP3, FADS2, MOBP, IMMT, SLC25A27, PCDH10, MAPK8, MAPK10, GRIA2, AKAP5, NDUFA8, THRA, H2AZ2, SHANK3, CLPP, STX3, NDUFB10, KCNQ3, STXBP1, NGF, TNF, LAMTOR5, CHCHD3, ELAVL4, PPP1R9B, MAPK1, SYN1, CAMK2B, RPS15, AIFM1, DDX5, NDUFS3, GFAP, RTN4, ADAM10, ETNPPL, CREB1, RPS19, CAVIN2, TXNRD2, GYG1, PDYN, GRIN2B, RPL18, PPP1R14C, RPL12, CRHBP, APOO, CNR1, PTN, MYC, POMC, ITGB1, GUCY1A1, ABCC8, RAPGEF3, ABCB11, SLC35D3, S100B, VSNL1, RAB33A, AP2A2, LHX6, NDUFA5, RAP1GAP, AIF1L, FXYD6, SLC18A3, NDUFB3, RPL37A, OTOF, PAFAH1B3, GRM1, NME3, CRHR1, WWP2, ZNF423, MOG, PDE10A, FHIP1B, MCTP1, DLG4, HPGDS, MKNK1, ACKR1, ABLIM2, CISD1, MT-CO1, ADCY5, PPM1L, RPL38, FGFR3, NDUFA1, TAOK1, DBI, FAU, NDUFB4, RPL13A, ELFN1, NCS1, NDUFA2, APP, NDUFV2, STX1A, RAPGEF4, PAX6, NECAB2, SUB1, CPLX2, HDAC4, MCU, ADD1, CASK, TTR, TAGLN3, RPS16, NOS1, CHMP1A, PPIB, TGFB1, SYT12, NINJ1, RPA1, KCNIP3, EEF2, OMG, CASKIN1, ITIH1, OSBPL8, SV2C, HARS2, GRIN1, ROBO1, NDUFB8, RPL26, NPY, ATXN1, ANG, CHRM4, EGR2, RPL17, GAP43, GRIN2A, SP1, RARA, MTOR, CYFIP1, BDNF, CPLX1, RNF41, CMTM5, MTCH2, ATP8A2, GNG2, NUP214, ERBB4, NUP88, GDPD5, GRIK5, MMP9, RBP1, CPLX3, ATN1, VDAC2, RAN, NDUFB5, CDK5, AVP, PAFAH1B1, CLDN11, NEFL, ACTB, UBA6, LRRK2, MAP4, RPS15A, NRIP2, NRP1, CAMK2A, COMT, CACNA1B, NDUFA7, ZMPSTE24, DRD2, LRRC1, MYL6B, ACHE, RPS28, CAV1, HOMER1, NKX2-3, REST, ZDHHC17, PTGFRN, FOS, ITIH2, ELAVL1, RPL35, MAP2K4, PLLP, NDUFS8, RPL23, VAMP1, LZTS3, H1-3, XPO1, RPE, RPS26, NR1H4, MT-CO2, SLC1A3, GRM2, GRIA1, NGB, TRPC3, GNG5, MECP2, ASCL1, PRKCG, TAC1, GDNF, UQCRFS1, NDUFA12, GNRH1, RPL19, VPS36, RPL22, AKT1, HTT, NDUFB7, FABP3

Column: DataSheet6.XLS-upstream-2000-2015_QIAGEN_All_rights_reserved
Caption: the three treatment groups (CPu: E vs. C = 5085; W vs. E = 508**6**)  Click here for additional data file
Genes (36): UBA6, TRPC3, CRHBP, REST, GRIN1, ADAM10, PTHLH, KCNIP3, CPE, HTT, ATN1, GRM2, CPLX1, NEFL, THRA, CACNA1B, AIFM1, CRHR1, FMR1, ACKR1, PSEN1, CREB3L1, RNF41, AKAP5, PAIP2, CPLX2, NKX2-3, ACHE, CLOCK, LHX6, MYC, ZNF423, MAPT, ASCL1, GNRH1, NR1H4

Column: DataSheet4.XLS-CPu-WvC-2000-2015_QIAGEN_All_rights_reserved
Caption: LC-MS/MS analysis (Figures 1B,C) detected between 5085 and 59**4**  Click here for additional data file
Genes (383): USP9X, DNM1L, PAX6, NTS, F2, BAD, HOXA10, DLX2, CHRNA7, ITIH2, ATP5F1B, C1QB, MTCH1, DDIT3, LHX5, PLCB4, ARFGEF3, SLC4A10, IL18, MRPL16, AFTPH, MKNK1, KLC1, NDUFB10, RIMS1, NDUFA13, GRIN2A, MAPK8IP3, CD81, JUN, MTG1, CTTNBP2, SLC6A3, PRKCE, HDAC4, SEPTIN8, CPNE6, BCAR1, WNT7A, NKX2-3, ARC, ARHGDIB, AHI1, KL, AP3D1, ANK3, NUP93, PPM1E, SYNGR3, TPP2, HTT, CYC1, ADCYAP1, AXIN1, HDAC5, PRKCA, CNR1, BCAN, TAOK2, MYO5A, MEF2C, TTC3, MATR3, BRK1, SYNCRIP, UBE3C, ACTA1, MOG, WNT3A, RHOA, PTK2, ROCK2, CAPRIN1, ROR1, TH, MYCBP2, MAG, TNC, MTCH2, NDUFS3, FTL, GDNF, VDAC1, ADD2, SFPQ, MAP1S, RHOG, GNRH1, ETFDH, RASA3, ARHGEF9, RARA, EIF4G1, LMNA, NFKBIA, VDAC2, DDX3Y, ETS2, CPSF1, CDC42, CXCR4, STRN4, MAP2, SPTBN2, GYS1, MAP2K4, SNCB, POMC, MECP2, DCLK1, MTDH, SLC1A2, NFYB, COX6A1, BMI1, GDAP1, HOMER1, VAV3, SFXN3, BCKDK, TRPV2, PHB2, PRKCB, APOE, TNF, GALNS, SLC25A12, PREPL, GRIN1, MME, UNC13A, ZFYVE27, TUBGCP2, BDNF, CIT, CSNK2A1, ARPC5L, PLAT, FHL2, TLE5, UBE3A, BTRC, BCL2L1, UBA6, PLXNA4, DDAH1, CLTA, H2AX, PLXNA2, RICTOR, RAC1, PTPN5, LAMTOR4, COPS8, ACTG1, CAMK2B, DNAJC6, TAC1, C3AR1, GPI, CSNK2A2, MYC, SLC25A11, RPS6KB2, GRK2, ENO1, PLLP, AHCYL2, BAX, PRPF8, ATXN7L3B, APC, CTNNB1, CD151, PRNP, GSX2, HDAC7, AOC3, RANGAP1, ATM, SMC1A, STRIP1, KALRN, CCND1, EOMES, PRKCG, SLIT2, GYG1, CYCS, ROR2, GLG1, INSR, HRAS, CHEK2, CD53, TFAM, TP53BP1, SFXN1, SUPT6H, CDKN1A, SP1, RBP1, CLNS1A, PSEN1, SNX18, STRN, LPAR1, DRD3, PLG, NTRK2, PTBP1, DIAPH1, UBE2O, VPS13A, SOD2, SLC17A7, NRCAM, COX6B1, HDAC10, MICALL1, PAX3, EIF3C, VPS41, EPHB2, CPSF7, RYR2, TRIM3, PHOX2B, NFASC, KMT2D, HMMR, MAP1B, CUL9, BLOC1S6, SMARCA2, UBLCP1, SOS1, ERBB4, DHPS, FYN, TNR, DMTN, MTOR, SLC10A4, PTF1A, GRIA1, FOSB, BAIAP3, VARS1, SRA1, PPFIA2, NLGN3, MAPK1, CD9, GLDN, PRKN, GFAP, NTN1, SPTBN4, EIF2B5, C1QA, CACNA1D, DRD2, SYNGR1, MRPL24, CAV1, NR4A2, CDKN1B, ATF2, WDR7, TFRC, CTSB, CASP3, CHD5, PELP1, HMGCR, VRK1, DLG4, ICAM1, PLXNA1, SERPINA3, HDAC6, EGF, LMO4, SEMA3A, SLC18A2, DCUN1D1, NCAM1, STAT3, AKT1, AK5, ITIH1, ATN1, MOGS, IL6R, PCK2, SHH, GAMT, NCKAP1, GPR37, ENDOG, EIF4E, HAPLN2, IPCEF1, HDAC3, SLC25A3, DKK3, AXIN2, CAMK2A, MAPT, CDK5, ATP1A1, SYNGAP1, CYFIP1, USP24, GRM5, HOXA9, CANX, ATP5PD, NGB, LRP1, C5AR1, EIF2B4, IGF1R, ZNF706, ENPP6, EEF2K, LTN1, TIMM8A, NDUFS6, HOMER2, MRPL21, RPL18, TERT, PJA2, VIPAS39, MOBP, PABPC1, PPARD, MRPL48, GPD2, RASGRF2, HSPA8, ITGB1, CASP9, SDHD, PTPRZ1, STAM, APOO, FARSB, CREB1, CSK, GAD1, FAM241A, SIPA1L1, COPZ1, NDUFB6, TP53, APP, NONO, GRM1, NUCLEOLIN, TTLL4, FOXA2, FOS, EGR2, LDLR, EFTUD2, URGCP, PLP1, EIF2AK4, NDUFA6, ATP7A, SMARCAL1, ARHGAP35, RELA, RABGAP1L, HSPD1, RET, AGRN, EPS8, MSN, SLC27A4

Column: fnbeh-10-00046.nxml--Protein_ID
Caption: top differentially expressed proteins found in the CPu and NAc are listed in Tables 1–**4**  Select top significantly altered analysis-ready molecules in the nucleus accumbens of mice during acute withdrawal from chronic ethanol (relative to mice receiving chronic ethanol)SLC35D3ZDHHC17WWP2ADD1ELFN1FGFR3ABCB11GDPD5LAMP5KCNQ3CAMK2APPM1LAVPMOBPH3F3A/H3F3BCLDN11CPLX3HIST1H1DH2AFVSTX3
Genes (19): LAMP5, CPLX3, ABCB11, CAMK2A, AVP, CLDN11, ADD1, H1-3, WWP2, KCNQ3, ZDHHC17, FGFR3, H2AZ2, MOBP, PPM1L, GDPD5, STX3, ELFN1, SLC35D3

Column: DataSheet2.XLS-molecules-2000-2015_QIAGEN_All_rights_reserved
Caption: E vs. C = 5940; W vs. E = 5944; W vs. C = 594**2**  Click here for additional data file
Genes (208): EGF, DOCK10, ADRB2, CACNA2D1, ADCY3, APP, RAD23B, HRAS, MYO1B, GM2A, GPX3, GRM5, MAP1S, PPP3CA, PPP1R14A, SCPEP1, CD82, ABCF3, STMN1, SLC1A3, TNR, MAP2, STXBP3, HAP1, LRRC8A, SERPINF2, MYL6B, TLE4, CALCOCO1, PRRC2C, RYR1, LIAS, NRP1, RPS6KB1, LPAR1, EXOC3, LRSAM1, JAK1, LRP1, TRIM32, ZNF423, PLXNA2, GRM3, SULT4A1, CDKN1A, CD9, PALM2AKAP2, CACNA1B, HMGCS2, YY1, EOMES, HIPK2, EBF1, DBI, CD151, BCAT1, FAS, MEF2D, MIF, TF, FES, TP53, SNRPD1, GABRG2, ARHGEF7, HOMER1, STXBP5L, NCAM1, CACNA1C, CPNE6, JAK2, TPT1, CSRP1, RNF185, USP24, CNTNAP1, TNF, MTOR, PML, DLG4, ITPR1, GHR, PRKCB, CCND1, CAMK2N1, PLXNA4, MAPK3, CNR1, TP53I11, CRYAB, CTTN, STAT5B, RBL2, SHANK3, SLIT2, SEPTIN4, RNF181, HP, LZTS3, EP400, EXOC4, GRIA2, HLA-E, RPS6KB2, MICALL1, RGS14, SOD1, SCN9A, SIPA1L1, CYCS, GATA3, KIF5A, RICTOR, IL6ST, CASP2, BCL2L12, DAGLA, RHOA, ICAM1, SDC4, EXOC8, SIRPA, PREPL, DUSP14, DLGAP1, CASP8, RIMS1, RHOG, BCL2L1, PRMT5, GAMT, PRKCG, UNC13A, LGALS1, TENM2, IL1B, HP1BP3, ETS2, EHBP1, SYNGAP1, AKT1, EXOC2, LMTK1, LAMP2, RBL1, FSCN1, ITIH3, OXTR, TLE5, NLGN1, PLEKHB1, FMR1, CORO2B, GFPT1, CAMK2G, KL, CD53, PLXNA1, MAPK9, MYC, PTPDC1, SMAD3, HGF, ADAM10, BDNF, ADCYAP1R1, RPL18, EHD4, HTT, PRKCA, CX3CL1, DCTN1, PTPN9, STAT3, E2F1, ERG, C2CD5, PAX3, BID, DHPS, SHH, ADCYAP1, SMAD4, PENK, CREBBP, UBA6, WFS1, SNCA, TTR, EXOC1, NCF1, UGT8, SERPINC1, MRPL50, PLXNC1, COMMD9, ATXN1, CPSF1, PNCK, CSF2RB, ALCAM, ACSL6, DOCK4, EXOC6, PLK2, B2M, PRKAR2B, CREB1

Column: DataSheet2.XLS-Upstream-2000-2015_QIAGEN_All_rights_reserved
Caption: E vs. C = 5940; W vs. E = 5944; W vs. C = 594**2**  Click here for additional data file
Genes (35): SLIT2, PAX3, HIPK2, EBF1, STAT3, PENK, SOD1, GRM3, PRKCA, BCL2L12, MAP1S, TNR, MYC, RPS6KB1, RICTOR, ATXN1, ADAM10, JAK2, UBA6, PPP3CA, HTT, GRM5, ADRB2, GATA3, EOMES, KL, LPAR1, CD53, BDNF, MAP2, ETS2, CX3CL1, JAK1, RPS6KB2, ZNF423

Column: DataSheet5.XLS-molecules-2000-2015_QIAGEN_All_rights_reserved
Caption: LC-MS/MS analysis (Figures 1B,C) detected between **5**  Click here for additional data file
Genes (205): OTOF, CYFIP1, ACVR2A, WASF2, TSC1, PSAP, CPLX2, HSPD1, WNT5A, SV2C, TP53, MTTP, DIO3, MT-CO1, TACC2, ADORA2A, CSNK1D, KCNQ3, ANGPT1, ELAVL1, ILK, PPARD, ZNF423, DLG4, IL1B, EIF4EBP1, GRIA1, RPL13A, PPARG, RPS6KB1, PAX6, NRP1, SOX5, PTGS2, RPS15A, MYOC, PDE10A, CD36, LINGO1, SMAD4, AKT1, ITPR1, HAP1, EBF1, CPLX3, MAP4, BMPR1A, CIDEA, RPL6, TP63, TACR1, EPN1, CASP3, HACD3, CLDN11, YES1, PIKFYVE, KCNJ10, TGFBR1, RPL22, RASGRF1, STUB1, SMAD2, GABRA1, MIF, MAPK1, TGFB1, RPL23, OPHN1, RPS19, ROBO1, HOMER1, KDR, ITGB1, ITGA5, RPS24, NCF2, VMP1, TMEFF2, KLF10, HSPG2, PYCARD, PTGFRN, FN1, RPS16, PITPNM2, APP, KCNQ2, PTGER2, AP2A2, PRKCG, ITIH2, GABRD, LRRK2, ATN1, HSPA13, NCF1, SLC4A3, KCNH1, THRA, STX16, ARHGAP26, ERAP1, NUDT5, MAP1LC3B, PRKAA2, KCNJ16, SMURF2, AKAP5, LAMA4, PURB, RHOA, ZFYVE27, LAMC1, TSPAN3, MAPK3, MTCH1, RPS14, RPLP0, SERPINC1, PGR, AFP, CHCHD3, SLC18A2, CENPE, FKRP, CBLN1, PPP2R2D, APOB, E2F1, BDNF, RPL27, DTNA, GFPT1, BUB1B, ATP8A2, CREB1, MCTP1, RAD21, RPE, FOS, ACP1, G6PC3, NEUROD2, HTR6, ADGRB1, FARS2, S1PR1, G6PD, KIRREL3, ALCAM, GPX3, PDLIM4, WDR44, CDH2, RPL37A, ADCY3, NGB, GABRG2, ITGA3, LAMP5, TSC22D1, RARA, ZEB2, LDLR, LAMC2, ATP8A1, LMNB1, DNMT1, GDPD5, FGF2, SLC25A27, BUB3, ADD1, ALDH3A2, MYC, ANG, BAIAP2, HTT, FABP4, BAX, NDUFA9, RPL3, ELFN1, SLCO1C1, VIM, TIAM1, ATXN2, SP1, CASP7, ALDH1A1, MYL4, MAP3K1, INHBA, EIF4E, GRM1, CPLX1, PPP4R4, ITIH1, CASP4, CTC1, CTNNB1, HPGDS, CDH11, SOX6

Column: DataSheet5.XLS-upstream-2000-2015_QIAGEN_All_rights_reserved
Caption: LC-MS/MS analysis (Figures 1B,C) detected between **5**  Click here for additional data file
Genes (23): AKAP5, ZNF423, SERPINC1, CPLX1, SMURF2, TP63, EBF1, MTTP, DIO3, GABRA1, DTNA, SLCO1C1, NEUROD2, FKRP, GRM1, THRA, SOX5, GABRD, SOX6, MYC, HAP1, ANGPT1, CPLX2

Column: DataSheet5.XLS-upstream-Unnamed_6
Caption: LC-MS/MS analysis (Figures 1B,C) detected between **5**  Click here for additional data file
Genes (15): KCNQ3, OPHN1, HSPG2, BMPR1A, KCNJ10, APOB, CPLX3, GABRG2, ADCY3, ALDH1A1, ITGA3, TSC1, LAMC1, SMAD2, DNMT1

Column: DataSheet7.XLS-NAc-WvC-2000-2015_QIAGEN_All_rights_reserved
Caption: = 5944; W vs. C = 5942. After exclusion of non-triplicate values, up to 56**7**  Click here for additional data file
Genes (163): NDUFA5, SLC1A2, MYC, MOBP, SRC, MMP3, PCLO, ATN1, CDC5L, ANK3, CLDN11, NDUFB8, NRCAM, PPP3CA, AKT1, PPARG, NLGN3, SYP, NDUFB5, CD36, CTSD, DCC, PPARD, NDUFA1, EIF2AK4, MAP2K5, CSF3, NDUFA12, SH3GL1, ALG5, NTN1, AKT3, EOMES, ZFYVE27, LIPE, VAMP1, WDR17, UBA6, IL2, FGF12, MYL6B, CD9, YARS2, HIP1, CRYM, ARPC5, MOG, SHANK3, PURA, JAK1, LZTS3, STAT3, SOD1, NR1H4, KCNJ10, VCAM1, NDUFB4, IFT122, MTOR, TTC8, NDUFS8, MYLK, PRPH, HRAS, DECR1, PAX2, C5AR1, DIO3, COQ3, ILK, RPL27, IGF1, TNR, IFNG, C5, NFASC, MTTP, HOMER1, THRA, NDUFA3, ARFRP1, MMP9, PIN1, ALDH1A1, IL17A, SPTBN2, UBE2G1, TP53, TSPAN3, GLDN, SYNJ1, LDLR, OPHN1, AMPH, GRM1, MAPT, COX4I1, CDK5R1, PPP1R9A, CXCL10, CASP9, PRKCB, BICD1, ICA1, DOC2A, MATK, MAPK7, HTT, NOS2, CASP8, CIT, KCNJ16, ABCB11, VAMP2, APP, NLGN1, ZFP36L2, SLC1A3, GDNF, NDUFA8, CHL1, CCL5, MAP6D1, ICAM1, GRIN1, STMN3, IL10, SLCO1C1, PPARGC1A, DLG4, KIF5A, NEFL, CSF2, PLPPR3, NEFH, ITGB1, VIP, SIPA1L1, PRKAB1, GRM3, APOB, SYNGAP1, GRIA1, SPTBN4, CCR5, CAMK2D, RASA3, PLK2, ATXN7, HMGCS2, IFT57, GNB1, JUN, ID2, CXCL2, DTNA, MYO5A, PAX7, PLLP, PMPCB, DLG2, NCAM1, GRM2

Column: DataSheet3.XLS-molecules-2000-2015_QIAGEN_All_rights_reserved
Caption: E vs. C = 4896; W vs. E = 4895; W vs. C = 489**3**  Click here for additional data file
Genes (221): SLC25A11, CADPS, LHX2, GBP2, LGALS1, PPP3CA, WFS1, RGS20, MYADM, PHB2, MTCH1, SPTAN1, EGF, SFXN3, TNF, RPS6KA3, ATN1, TRIM3, SQSTM1, OPRK1, RPS6KA5, DLG4, TNFSF10, ATP1A2, PCK2, SLC1A3, STX6, UBP1, YY1, SLC4A4, NT5DC3, TMOD1, BSG, RABIF, KDR, HSPA2, PDYN, FXR2, DOCK10, HDAC6, CACNA1E, SLC17A7, SHANK3, PRKCG, ATXN1, NELFB, H1-3, MAP2, CHERP, GNAL, MTDH, SYN1, SLC25A5, KCNIP2, S100B, BAX, SLC18A2, GRM2, STMN1, TSFM, HOMER2, CBR3, LPAR1, GLS, PHACTR1, SERPINA3, GAB1, NRP1, MARK4, ACSL6, LRRC7, SNCB, HEY2, SIAH1, FOXA2, ARHGAP26, ZNF428, IL6R, HMGCS2, PPP1R1B, SULT4A1, GPD2, HDAC4, MRPS28, JAK2, GRM5, FMR1, BCL11B, FLOT1, PPM1E, TECR, KIAA1217, ESR1, GPX3, HDAC7, ADORA2A, APOE, ERBB4, GDNF, DHX57, DAGLA, CX3CL1, ANXA6, GCA, MIF, CACNA1B, SNCA, NKX2-3, LZTS3, CNR1, OSTF1, PRNP, NQO1, ASCL1, PAX2, GRM1, KCNIP3, CREB1, ERG, TOR1B, ARC, STK26, UBA6, SLC1A2, ATM, PAX6, NSF, GPRASP1, PLXND1, ERLIN1, ADAM10, EEF2, DLGAP3, C1orf52, SETD3, NR4A2, FSCN1, MYO1B, TNR, ILF3, BRK1, PSME3, MTOR, TGFA, TTR, GNG7, NGB, DRD3, FOXA1, HSPG2, FXR1, PIK3CB, BID, CASP2, SERPINC1, NDUFS1, ATP1B2, ADCYAP1, NLGN1, GRM3, KCNB1, RET, LIAS, HDAC3, SLIT2, AKT1, ATP8A2, IFNG, VIP, PIK3R1, AGT, CISD3, IL11, GPX4, MYO5A, AR, RPL12, PRKAR2B, ATF2, NDUFA13, COQ7, JUND, CREBBP, GFAP, ATP1A3, ICAM1, MTX2, VDAC1, EIF2B5, CACNA2D1, RAB6A, JAK1, AGFG2, NTS, PTF1A, TH, PNCK, BDNF, BRINP2, SLC6A3, BCAT1, ADCY5, CHCHD3, RPL28, NTN1, DCTN1, TF, IL1B, CAMK2G, DBI, PHOX2B, PVALB, MAPT, HOMER1, SERPINF2, NDUFA2, LMNA, APP, HTT, SLC25A12, HTRA2

Column: DataSheet3.XLS-upstream-2000-2015_QIAGEN_All_rights_reserved
Caption: E vs. C = 4896; W vs. E = 4895; W vs. C = 489**3**  Click here for additional data file
Genes (58): KCNIP3, SLC17A7, JUND, HTT, IL1B, RET, ADORA2A, GPX4, ERBB4, HDAC3, TNR, ATF2, CREBBP, PHOX2B, TGFA, ESR1, OPRK1, MAPT, NR4A2, SLC6A3, GFAP, TNF, SLC18A2, MAP2, ATN1, PDYN, CREB1, SQSTM1, ADCYAP1, GRM2, VIP, GRM5, GNG7, DLGAP3, AGT, CADPS, MTDH, HDAC6, LPAR1, UBA6, LHX2, GPRASP1, SNCB, HDAC7, SIAH1, FXR2, ADAM10, JAK1, GDNF, DRD3, HOMER2, ASCL1, JAK2, PTF1A, PAX2, BCL11B, ATM, GRM3
